Gene lists read by software from the paper's tables and supplementary files (Rummagene). Names were converted to human gene symbols, whatever the organism studied; row order is not kept.

Genes (6): G6PD, HSD11B1, CDC42EP3, IL6, ITPR1, CEBPB
Column: pone.0134057.s012.docx-0-Unnamed_0
Caption: lowest q-value of 1.92E-03 in our baseline vs. vitamin D treated non-asthma-derived ASM comparison [**S7 Table**]  Differential expression results for all comparison groups of asthma-related genes that were differentially expressed in ASM cells from a single male donor treated with vitamin D highlighted in previous work by Bosse, Y et al [17].(DOCX)  Click here for additional data file

Paper: PMC4514847
